Gene lists read by software from the paper's tables and supplementary files (Rummagene). Names were converted to human gene symbols, whatever the organism studied; row order is not kept.

Genes (23): APEX1 APEX2 ATM ATR BRCA2 ERCC3 HR LIG4 MRC1 MSH2 MUTYH NR1H2 NSD2 PMS1 POLD3 PRKDC RAD50 RAD51 TP53 XAB2 XRCC4 XRCC5 XRCC6
Column: cancers-13-02127.nxml--DNA_Repair_Pathway
Caption: MM patients were reported by independent research groups and are highlighted and summarized in **Table 1**  Crucial genes of the DNA damage response found deregulated in MMBERMUTYHAPE1NERXAB2POLD3ERCC3MMRMSH2PMS1HRAPEX2RAD50RAD51TP53ATMATRBRCA2MMSETNHEJ/ALT-NHJDNA-PKcsXRCC4XRCC5XRCC6LIG4Artemis

Paper: PMC8125142
